Paper: PMC11146330
Source: Rummagene, which extracts columns of genes from supplementary tables. Genes are given as human symbols even where the study used another organism, and not in the table's order.

Column: peerj-12-17486-s001.xlsx-S2-Unnamed_1
Genes (5): GAPDH, HDAC1, MDM2, MRPS10, RPL7L1

Column: peerj-12-17486-s001.xlsx-S3-Table_S3_Total_differentially_expressed_genes_in_the_mature_adipocytes_of_abdominal_subcutaneous_fat_tissue_from_obese_pigs_compared_with_lean_pigs
Genes (514): ABCB6, ABCD1, ABHD12, ABL1, ACADSB, ACAT1, ACKR3, ADAM15, ADAMTS20, ADGRD1, ADGRL2, ADGRV1, ADORA1, AIFM2, AK2, ALCAM, ALKBH6, AMD1, ANGPTL4, ANKRD2, APBB1, APOO, AQP7, ARHGAP22, ARHGEF40, ARL6IP4, ARPC5, ARPP19, ART3, ASXL3, ATG16L2, ATP2C1, ATP8A2, ATP8B3, ATXN7L2, AVPI1, B3GAT3, B4GALT7, BANF1, BCAS4, BCAT2, BCKDHA, BCKDHB, BET1, BHMT, BLVRA, BPNT2, BRPF3, BUD13, BYSL, CA5B, CACNG4, CALD1, CAP1, CCDC85B, CCDC97, CCL28, CCND3, CCNI, CCNT1, CD164, CD180, CD247, CD2AP, CD3D, CD47, CDC23, CDC42, CDK14, CDK15, CDK16, CDK3, CEP135, CEP89, CEP95, CES1, CHCHD1, CHL1, CHRNE, CHST12, CLCC1, CLEC2D, CLIC6, CLK1, CLVS1, CMC4, CMTM6, CNN1, CNP, CNPY3, COCH, COL1A2, COL9A2, COLGALT2, COMMD7, COPG1, CORO2A, CPOX, CPQ, CPT1A, CREG1, CRLF3, CSNK1A1, CTC1, CTNNA1, CUL7, CYRIB, CYTH1, DAB1, DARS1, DCAKD, DCUN1D2, DCUN1D4, DDAH1, DDX54, DEDD, DEGS2, DERL1, DERL3, DLC1, DNAAF11, DNMT3A, DPP4, DROSHA, DSC3, DSE, DUSP3, DUSP4, DUSP5, DYNLT3, DYRK1A, ECHDC1, EEIG2, EGLN2, EIF3I, ELN, ELOVL4, EMC6, ENOX1, ENTPD7, ENTPD8, EPS15L1, ERI3, EXOSC7, FAM174B, FAM50A, FAM76B, FBXL8, FBXO11, FBXO21, FBXO44, FBXO6, FBXW5, FGD2, FGF7, FGFR3, FIBCD1, FOXE1, FRMPD1, FZD5, GALNT16, GALNT7, GANAB, GAS2L1, GAS6, GATC, GEMIN8, GLO1, GNL1, GPR61, GRAMD2A, GRAMD2B, GRIK5, GTF2H5, H3-3A, HACL1, HADH, HAT1, HBS1L, HCCS, HDAC1, HDAC2, HDC, HDLBP, HERC5, HLTF, HMBOX1, HMGA1, HMGB2, HMMR, HNRNPAB, HOPX, HPN, HRC, HSD11B1L, HSD17B11, HSF4, HSPA5, HSPB1, HYOU1, IDO1, IER2, IER3IP1, IFI27L2, IFT27, IFT43, IGF1R, IKZF5, IMMT, IMPA1, INPP5A, IQCJ-SCHIP1, IRF9, IRGC, IRGQ, ITGAX, ITGB8, ITPR3, ITSN2, JADE2, JUP, KBTBD3, KCTD14, KCTD5, KDELR2, KDM4A, KDM6B, KEAP1, KIFC1, KLC4, KLHDC3, KLHL28, KLHL31, KPNA3, KPNB1, LAMP2, LEMD2, LEO1, LEP, LHPP, LIMD1, LONP1, LOX, LRBA, LRRC4, LRRC66, LRRC73, LRRIQ4, LSM1, LUM, LYST, MAB21L2, MADD, MAP1LC3A, MAP3K7, MARCKSL1, MBD3, MC2R, MC5R, MDM2, MED10, MEGF8, MET, METTL13, METTL27, MFNG, MFSD2A, MICOS10, MIF, MIOS, MLLT1, MNS1, MON2, MORC3, MRAS, MRPL21, MRPS10, MRPS5, MSN, MSX1, MT2A, MTA2, MTERF1, MTERF3, MTHFD1, MYOF, NADSYN1, NANS, NAPA, NARS1, NAXE, NCOA7, NDUFB11, NDUFB2, NDUFB9, NDUFV1, NEBL, NF2, NFKBIA, NIBAN1, NIT2, NKAP, NOAZFP, NOMO1, NPEPL1, NPM1, NRAS, NTAN1, NUDT9, NUP43, OGFOD2, ORC1, OSBP, OTOP3, P2RX4, P4HA1, PABPC4, PACSIN1, PALLD, PAQR3, PARP14, PEF1, PEX6, PGD, PGP, PHLPP2, PIM2, PKLR, PLCL2, PLEKHA2, PLS3, PON1, PPARD, PPL, PPM1J, PPP3CB, PPP4R2, PRDX1, PREP, PRICKLE2, PROM1, PROS1, PRPF3, PRPSAP1, PRR16, PRSS23, PRSS35, PRUNE2, PSMB1, PSMD4, PTCHD4, PTK7, PTMA, PTMS, PTN, PTPN11, PTPN2, PUM2, PUS10, PYGO1, QKI, R3HDML, RAB11FIP4, RAB22A, RAB7A, RAB9A, RBBP8, RBCK1, RBM39, RBMX2, RBP5, RCHY1, RCOR1, RECK, RGL2, RGS22, RHAG, RHOQ, RINT1, RNF125, RNF128, RNF4, ROBO1, RPAP1, RPL18A, RPL19, RPL22, RPL31, RPL35, RPL7L1, RPS17, RRM2B, RRP15, SAA4, SACK1A, SACK1G, SAMSN1, SANBR, SBF2, SCGB1C1, SCMH1, SDCBP2, SDHB, SDR16C5, SEC61A2, SELENOW, SEMA3C, SERINC1, SERPINB5, SERPINH1, SESN3, SIAE, SKA3, SLA, SLC22A7, SLC25A43, SLC26A4, SLC26A7, SLC27A3, SLC35B2, SLC6A6, SLC7A9, SMARCA4, SMN1, SMPDL3A, SNRPC, SNRPD3, SOCS5, SORBS1, SORT1, SPACA5, SPRED2, SPTLC1, SRGAP3, SRI, SRP9, ST3GAL2, ST8SIA4, STAT5B, STAT6, STEAP4, STK25, STOM, STUB1, SULF1, SUPT16H, SUV39H2, SVIL, TALDO1, TATDN1, TBC1D20, TCEAL8, TDRD10, TECPR2, TEX2, TFIP11, TIMM23, TIMP1, TIPE2, TMEM116, TMEM129, TMEM201, TMEM234, TMEM80, TMF1, TNFRSF19, TOB1, TOM1L1, TOMM6, TOMM7, TPRA1, TRAPPC4, TRERF1, TRIM14, TRMT10B, TRPV1, TSC2, TSFM, TSPAN17, TTC36, TTLL12, TTLL5, TUT1, UBE2Q1, UBN1, UBR7, UBXN1, ULK2, UQCRFS1, UROD, USP36, USP37, USP7, UTP18, UXT, VAMP4, VAT1, VAT1L, VDAC3, VEGFA, VPS26C, VPS52, VRK3, WIPI1, WLS, WNT10B, WSB2, XPO7, YPEL5, ZBTB18, ZNF451, ZNF76, ZNHIT3, ZYG11B
